Paper: PMC10607192
Gene lists read by software from the paper's tables and supplementary files (Rummagene). Names were converted to human gene symbols, whatever the organism studied; row order is not kept.

Column: ijms-24-15266.nxml--Primary_Antibodies
Caption: overnight at 4 °C with the following primary antibodies diluted in 1% TBST (see **Table 2**)  List of primary antibodies used with corresponding dilution and antibodies manufacturer’s catalogue numberGSTM1GSTA1/2PSMA6PSMD12PFK-1PKM2LMP2
Genes (6): GSTM1 PFKM PKM PSMA6 PSMB9 PSMD12
